Paper: PMC7000171
Source: Rummagene, which extracts columns of genes from supplementary tables. Genes are given as human symbols even where the study used another organism, and not in the table's order.

Column: v1.xml-Table_2-Gene
Genes (6): SEMA3D, TBX18, TCF21, SCX, WT1, GATA5
